Gene lists read by software from the paper's tables and supplementary files (Rummagene). Names were converted to human gene symbols, whatever the organism studied; row order is not kept.

Genes (15): ANXA2, CAMKK2, CCND1, EGFR, ERG, FOLH1, MMP9, MUC1, NCOA2, SMAD4, SPARC, SPINK1, TFF3, TGFB1, VEGFA
Column: cancers-12-01268.nxml--Unnamed_0
Caption: Area under the receiver-operating characteristic curve (AUC) statistics are shown in **Table 2**  Individual area under the receiver-operating characteristic curve (AUC) and p values of 16 proteins to predict distant metastasis (DM), biochemical recurrence (BCR), or high Grade Group (GG): The significant p values (<0.003) are shown in bold fontProteinANXA2CAMKK2CCND1EGFRERGFOLH1MMP9MUC1NCOA2PSASMAD4SPINK1SPARCTFF3TGFB1VEGFA

Paper: PMC7281161
